Paper: PMC12961301
Source: Rummagene, which extracts columns of genes from supplementary tables. Genes are given as human symbols even where the study used another organism, and not in the table's order.

Column: mmc2.xlsx-CORE_UP_2and3-GENEID
Genes (713): GSKIP, SACK1E, VAV1, PDGFA, TTC22, ALOX5, KCNK6, B4GALNT3, TLR6, CORO1A, UPK3B, TSPAN3, SECISBP2L, KYNU, NRG4, ANKDD1B, CREB3L1, C6orf132, RAPGEF3, MBOAT1, DHRS3, TFF1, CAPN8, SMIM14, CASP4, RWDD2A, PSCA, CDKN2B, OTOP3, LDB3, MPRIP, NAV1, VSIG2, AKR1C1, SDCBP2, SH3TC1, PTGS1, ABHD16A, DDAH2, ABHD4, CDKN2D, NR0B2, SLC45A4, SLC1A7, TRIM29, THRB, BAIAP2L2, TCP11L2, FGFBP1, PSMB10, LYST, TSC22D4, AMIGO2, PLEC, MUC5B, GOLGA7B, MUC2, LYNX1, PSAPL1, TMBIM1, UPP1, SEMA4B, BAK1, GPR87, PLAUR, CIDEC, CDH1, DGKA, FLNB, POLD4, FZD5, NR1I2, SP100, GFOD1, LYPD2, CNGA1, MAFF, FAM114A1, B3GALT5, STX1A, RASSF2, OSGIN1, LIPH, TP53INP2, ABCB11, CLINT1, NYNRIN, ACSS2, SH2D3A, TSC22D3, TMCC3, FXYD3, PTK2B, TNFAIP2, ERLN, SLC38A4, COX6B2, MYO7A, PRDM8, SYTL2, MTHFR, RHBDF1, PNPLA2, RHPN2, CRACR2B, HERPUD1, IFITM10, LFNG, ISG20, TFF3, FBXO32, CLTB, SEMA3E, TLCD2, BMP2, BMF, ATP2A3, ARHGDIB, POU2F3, PTK6, IGFBP3, SDR16C5, FOS, SACK1A, VASP, MAFK, UNC93B1, S100A4, EREG, CTSS, MBOAT2, SRMS, ADGRG7, CALHM3, ABCA5, NUCB2, CSRNP1, EPS8L1, RILP, PGPEP1, IRF1, VWA7, SPOCD1, CXXC5, DOK7, WNT4, DOK4, ASPH, YPEL3, MIDN, CKMT1B, SLC16A5, PKD1L2, B3GALT4, SLC67A1, MYRF, C15orf62, ADAM28, B3GNT6, FCGBP, AGR3, STK32A, ARC, NECTIN4, CFH, SFTPA2, STARD10, SNX9, GIPR, SGMS2, GBP4, BICDL2, B4GALT4, BDKRB2, CCNG2, ANKRD36C, JUP, SPATA6L, MUC3A, PLAC8, NEU1, SAMD9, PLXNB2, CYP2C18, BHLHE41, TGM2, TRANK1, PLS1, DNAJB9, PLA2G4F, MYORG, PPP1R14D, MYO15B, TTC39A, CA2, FGD4, PHACTR3, PHLDA3, ABCA6, SYNC, GPT, ANXA10, IHH, ZNF488, SLC37A1, PTAFR, MMEL1, SLPI, SHH, GRAMD1C, NCOA3, DGKQ, KRT4, MUC17, TGFA, APOBR, CIB1, TM4SF1, KCNK5, SERPINE1, VWA3B, CATSPERB, CAPN9, PDK4, NRP1, LPAR1, DOCK8, IQCN, TMEM238L, ARHGEF2, PIM1, ARFGAP3, CYP4F11, HYAL1, NHERF4, CYSTM1, ADAMTS15, ABTB1, GNA15, HECW2, PI3, FMO5, MCU, GALNT9, PRICKLE4, PCDH1, EHBP1L1, PLAU, BTNL8, IL1R2, PTPRH, ACHE, SLC25A45, KRT13, PRKAG2, LITAF, GSN, RXRA, LRRC8A, SEMA3B, TMPRSS4, PARD6B, CLDN9, TJP3, SMAD3, MUC16, MYRFL, CREB3L2, RHOBTB1, GCNT3, ALDH3B1, S100A2, SEC24D, PLCH2, RHOF, SYT7, TSPAN2, AKAP13, SYTL1, TMC7, SLC34A3, FA2H, CARNS1, IL1RN, FAM177B, CSPG4, PARP12, CCL28, FABP4, AOC1, TTC6, YPEL2, EPAS1, BTG2, CCNDBP1, TH, CCDC88B, HSD17B2, SPDEF, MKRN2OS, S100P, MITF, DNAJC3, ARRB1, PRR15, CORO2A, CDA, ALPG, MUC4, FOXA3, IL10RB, MVP, S100A5, F3, CEACAM1, SLC9A1, SMIM24, MLPH, ATP10B, LGALS3, RBM47, LPCAT4, LRRC31, BLNK, TRNP1, BHLHA15, VAMP8, P2RY2, CHKA, SREBF1, RNF152, SLC35B3, RAP2B, SLC45A3, ERN2, TGFB2, TRIM31, MUC5AC, RIOK3, COXFA4L3, ST3GAL4, GCOM1, CEACAM6, LNX1, YPEL5, FER1L6, CACNA1I, NHERF1, TSPAN4, SLC30A4-AS1, ARL14, CAPN5, RAB27B, TXNRD1, EFHD2, SEMA4G, NAPRT, PPP6R1, GJB1, ACP3, EFNA2, DUOX2, POU2F2, GPR37L1, PPL, BCL6, IRF5, AKR1B10, KRT19, BBS12, TECPR1, ACER2, CA9, MUC1, ALDH3B2, UNC5B, ITGB6, HNMT, SLC35C1, HPGD, DHRS9, ATL1, PRSS22, PC, CYP4F3, LASP1NB, RAB37, EHD2, MICAL2, LDHD, ADHFE1, FUT6, MAPK11, RNASEL, LOXL4, FNDC3B, ATG4A, CCDC120, IL1R1, GDPD3, AGFG2, ATOSA, MOGAT2, PLD1, HK2, AGR2, PTGES, ZSWIM8, ERFE, ALPK3, LY6D, PLEKHM1, FAM3B, SMPD3, C1orf210, GAS2L2, FOXO1, FUT3, ELF4, RAPGEFL1, STS, RAP1GAP, MMP28, SGK2, CLCF1, EPHA2, KIAA0513, SLC2A6, VNN2, MYO7B, CGN, MUC13, IGSF5, GFPT1, OSBPL7, UST, RNF224, FICD, CDHR5, TMC1, AMN, CYP2C9, RIPK3, SEMA7A, MGLL, CAPG, RTP4, TNNT1, KRT15, TSPAN1, ADM2, TP53INP1, KIF13B, SAMD9L, PLAT, OMP, SPINT1, PLA2G10, OPTN, MUCL3, RAB31, NOL4L, CCRL2, BCO1, NFKBIZ, BTBD16, BCL10, ASL, CTSD, SLC60A1, RAB26, ALDH1L1, ADGRF4, SH3GL1, ABCA7, ANKS4B, RASSF6, GJB4, HSPB1, KRT16, SGSM3, JAZF1, CHP2, MAPRE2, MICALL2, SLC12A6, GBP1, PDE4C, PRKAR2B, TRIM22, ADGRF1, CMBL, ADAM8, TCIM, AKR1B15, SCEL, ABCC3, DUSP1, SERINC2, VGLL1, TFF2, PROC, SPIRE2, SSTR5, ADGRG6, STX19, GDPGP1, PCED1B, LRP1, LTBP3, LPIN1, XDH, DUOXA2, FRY, MIDEAS, PEAR1, MUC12, UGDH, NCCRP1, DAPK1, RFLNA, DAGLA, OVOL1, ATOSB, ALDH1A3, B3GNT3, PLAAT4, CYP3A5, AKR1C2, NHSL3, CAV1, RSAD2, DDX60L, TMEM86B, HBEGF, TMEM86A, NCF2, SP140L, ZNF185, CCDC68, ALS2CL, CEACAM5, FLRT3, VSIG1, N4BP3, IL10RA, EEIG1, AREG, EFNB1, RHBDL2, AXDND1, CGNL1, IL17RE, ZFYVE1, NR3C2, MTMR11, PLCD3, ANTXR2, ARHGAP30, LRRC66, TNFRSF21, SEMA3C, CRYBG2, LGALS4, TP53I11, FRMD4B, GCKR, BBOF1, ASS1, GMPPB, PDLIM2, CDC42BPG, PPFIBP2, TBC1D9, SYT12, TMSB4X, FAM161B, VAMP5, IFNE, RHOD, FMN1, LAMA4, MAL2, MAOA, PRKCD, CYP2B6, PAG1, IKZF2, GALNT5, ITGA3, RDH10, PLA2G2F, KLF6, SLC44A4, SPTSSB, C11orf86, ELF3, NHERF2, SERTAD2, SYNPO, IBTK, DUSP4, HS3ST1, TJP2, ARHGAP26, TLDC2, RNF223, MGAT3, FOXO3, ASAP3, MB, IGSF9, MUC20, PLAAT2, OAS2, CNNM4, S100A14, ZFP36, CYSRT1, MBP, SNAI2, SIDT1, GAN, INPP1, PHLDA2, PKIB, MROH6, TNFRSF14, WNT7B, CASZ1, SPON2, BCAS1, PTGIS, TM4SF4, GBP3, FAM131B, STYK1, DNM2, BDKRB1, MYO18A, TMEM45B, LDLR, CEACAM7, TNNI2, ABCG1, CRABP2, ESAM, TRAPPC6B, CHST4, PDE9A, CRIP2, SSH3, WNT7A, GBP2, ADGRF5, VILL, SLC25A20, HDAC9, CARD6, EMP1, TRAFD1, GDF15, GGT6, RAB3B, EHD1, MILR1, TTLL10, PLA2R1, CYP4F12, REG4, SNCG, NTN4, HMCN2, AAK1, FST, INAVA, KLHL30, EVI2B, CPEB4, VSIR, SPINK5, KLF4, EXOC3L4, SLC41A2, CD82, CAPN2, CFAP45, C1orf116, CLCN1, ABAT, ANXA4, TMEM184A, KCNK1, ENTPD8, CAV2, SYT8, TIMP2, TFPI, MEAK7, SLC10A7, KCP, CDH23, NDRG1, MXD1, SLC16A4, OAS1, MFNG, SMIM5, PADI3, SEC24A, CACNA1G, AHNAK, HAL
